Paper: PMC11467422
Gene lists read by software from the paper's tables and supplementary files (Rummagene). Names were converted to human gene symbols, whatever the organism studied; row order is not kept.

Column: 41598_2024_73796_MOESM2_ESM.xlsx-Supplementary_File_2_Table_S1-Target
Genes (38): ACP5 ASPN CD248 CDON CLCA4 CNTD1 COMP CRH CRHBP CRLF1 CXCL13 CYGB FAAH2 FCN2 FSTL3 GREM2 HTRA1 IGSF3 INSL4 ITCH LTBP4 MDGA2 MFAP2 MFAP4 MRC2 OLFM2 OMD PLOD2 POFUT3 PTN ROR2 SFRP4 SRP19 SVEP1 THBS2 THBS3 THBS4 TPSB2

Column: 41598_2024_73796_MOESM2_ESM.xlsx-Supplementary_File_2_Table_S1-EntrezGeneSymbol
Genes (57): ACP5 ASPN CD248 CDON CGREF1 CHRDL2 CLCA1 CLEC11A COL28A1 COL6A3 COMP CRABP2 CRH CRHBP CRLF1 CXCL13 CYGB FAAH2 FCN2 FLT1 FSTL3 GREM2 HMGCS1 HSPA1A HTRA1 IGSF3 IL17RC INHBA INSL4 ITCH LTBP4 MDGA2 MFAP2 MFAP4 MICOS10 MRC2 NID1 NOTCH3 OLFM2 OLFML3 OMD OTOR PLOD2 POFUT3 PRSS22 PTN ROR2 SFRP4 SIGLEC6 SRP19 STC1 SVEP1 THBS2 THBS3 THBS4 TIE1 TPSB2

Column: 41598_2024_73796_MOESM2_ESM.xlsx-Supplementary_File_2_Table_S2-Target
Genes (22): ACP5 ASPN CNTD1 CRH CRHBP CXCL13 FAAH2 FCN2 FSTL3 GREM2 IGSF3 INSL4 LTBP4 MFAP2 MFAP4 OMD PLOD2 POFUT3 PTN ROR2 THBS2 THBS3

Column: 41598_2024_73796_MOESM2_ESM.xlsx-Supplementary_File_2_Table_S2-EntrezGeneSymbol
Genes (31): ACP5 ASPN CLEC11A COL28A1 COL6A3 CRH CRHBP CXCL13 FAAH2 FCN2 FLT1 FSTL3 GREM2 HMGCS1 IGSF3 INHBA INSL4 LTBP4 MFAP2 MFAP4 NID1 NOTCH3 OMD PLOD2 POFUT3 PTN ROR2 SIGLEC6 THBS2 THBS3 TIE1
